Paper: PMC4554443
Gene lists read by software from the paper's tables and supplementary files (Rummagene). Names were converted to human gene symbols, whatever the organism studied; row order is not kept.

Column: acn30002-0821.nxml--Gene
Caption: heterozygous variants in one and six genes, respectively, were identified that passed filtering (Tables5, **6**)  Filtered compound heterozygous exome variants under linkage peaksDNHD1LOC120824PPLCLEC16ALLGL1ABCA8
Genes (5): ABCA8, CLEC16A, DNHD1, LLGL1, PPL
